Paper: PMC6042247 (part 3 of 5)
Source: Rummagene, which extracts columns of genes from supplementary tables. Genes are given as human symbols even where the study used another organism, and not in the table's order.

Column: NIHMS966841-supplement-Sup_Table_2.xlsx-Gene_Sets-TUBB3
Caption: suite of ISC signature genes9 was down-regulated in GCs (Extended Data Fig. 2c–d and **Supplementary Table 2**)
Genes (36): ACSL4, ATP7A, BAZ2A, BMP2, BPHL, BTG1, F2RL1, FLNA, GLRX, GNB2, KRT31, MACROD1, MYC, NDUFB2, NFKB1, NGEF, NMI, ODC1, OLR1, PDLIM3, PFKP, PLA2G4A, PRSS22, PSMC4, PVALB, RALA, RALBP1, RSAD2, SEC14L1, SLC16A1, SOX4, TXNIP, VDR, VEGFC, WARS1, YTHDC1

Column: NIHMS966841-supplement-Sup_Table_2.xlsx-Gene_Sets-TMEM182
Caption: suite of ISC signature genes9 was down-regulated in GCs (Extended Data Fig. 2c–d and **Supplementary Table 2**)
Genes (35): ACSS1, AFF1, ANXA10, APOC3, BARD1, CCNT1, CD38, CTH, DYRK2, ELP1, FDX1, FMO1, GPR65, ICOS, IDH3A, IL1R1, MGLL, MINDY1, MMP14, NRG4, PTP4A3, PTPRC, RHOB, RHOG, RHOT2, SDC3, SGCE, SOX9, SSH2, TCF19, TSPAN6, TTC39C, USP1, USP15, ZWINT

Column: NIHMS966841-supplement-Sup_Table_2.xlsx-Gene_Sets-FAM135A
Caption: suite of ISC signature genes9 was down-regulated in GCs (Extended Data Fig. 2c–d and **Supplementary Table 2**)
Genes (36): ABCG8, ACHE, ALCAM, ALDH2, AREG, ASNS, BCAM, BCL11A, CSAD, CYLD, EDEM1, ENO3, ENTPD5, FBLN5, FOS, GNAI1, HADHA, HDLBP, HTR1B, ITGB1, LIFR, PLA2G7, PLOD1, PSME3, RAB3GAP1, RAD1, RIOK3, RPL22, SP5, TFAP2C, TGFB1, TIPARP, TPBG, TSPAN13, WWP1, ZBP1

Column: NIHMS966841-supplement-Sup_Table_2.xlsx-Gene_Sets-FAM43A
Caption: suite of ISC signature genes9 was down-regulated in GCs (Extended Data Fig. 2c–d and **Supplementary Table 2**)
Genes (35): ASPG, ATP6V1C1, ATRX, CDC6, CFP, COL5A1, DDX21, FARP1, FGF16, GRB2, GSTM1, HSPB8, IDH3G, IFI27L1, IFNAR1, IGSF6, KRT8, LBR, LTB, MIA3, MTMR10, MYL9, NCBP1, NINJ1, NUPR1, PDLIM5, PIK3CB, PKP1, PREB, SIDT2, SRL, TK2, TNFRSF1A, TNS4, TOR1B

Column: NIHMS966841-supplement-Sup_Table_2.xlsx-Gene_Sets-GOLGA7B
Caption: suite of ISC signature genes9 was down-regulated in GCs (Extended Data Fig. 2c–d and **Supplementary Table 2**)
Genes (37): ACHE, ANXA2, CDKAL1, CFH, CLDN9, CSTF3, ENPP1, F2R, FARP1, FOXJ2, GSR, IGFBP4, KCNH2, LGALS1, LIG3, MAOB, MAPK14, NBN, NLGN2, PEX11A, PHEX, PNPLA3, POLR3G, PTGER3, PYCARD, RASGRP1, RBCK1, RIN2, RPLP0, S100A14, SLC35A1, SLC37A1, SLC6A8, SYCN, SYNPO, TCN2, ZBTB10

Column: NIHMS966841-supplement-Sup_Table_2.xlsx-Gene_Sets-SLC26A4
Caption: suite of ISC signature genes9 was down-regulated in GCs (Extended Data Fig. 2c–d and **Supplementary Table 2**)
Genes (36): ABCE1, ACACA, AMFR, B4GALT1, BGN, CALU, CD81, COL2A1, GNGT2, GPHN, GTF2H5, IFITM1, IL33R, JARID2, LAMC2, LAT2, METAP1, NDUFB4, NUP50, OSGIN1, PDE4B, PGAM2, PKIA, PLPP3, POM121, PTTG1, PYCR1, RHOF, SHOX2, SRI, TAP1, TCEA1, TEAD2, TFF3, TM9SF3, YWHAH

Column: NIHMS966841-supplement-Sup_Table_2.xlsx-Gene_Sets-CHD7
Caption: suite of ISC signature genes9 was down-regulated in GCs (Extended Data Fig. 2c–d and **Supplementary Table 2**)
Genes (37): AJUBA, ALDH18A1, ALDOA, BCL2L1, BOLA2, CSAD, DARS1, DDIT3, DOCK4, ECT2, EIF1AX, EPHA2, ERO1A, ETFDH, FHL1, GSTA4, IGF1R, INPP4B, IRF2BP2, KCNJ2, KLF4, MAOA, MVP, MYO1C, NAV2, NXT1, PARVA, PFKFB3, POLE4, PRRX1, QDPR, RGS19, SKIL, SLC7A5, STC1, TEX9, VEZF1

Column: NIHMS966841-supplement-Sup_Table_2.xlsx-Gene_Sets-CERKL
Caption: suite of ISC signature genes9 was down-regulated in GCs (Extended Data Fig. 2c–d and **Supplementary Table 2**)
Genes (35): ACSM3, BBOX1, CRAT, CXCL11, ECM1, GNA15, GPX4, HDAC5, ID2, IFNGR1, IGFBP5, IL7, IRF7, JUN, KIF20A, LPIN2, LY6E, MCM2, MMP12, NBL1, NGB, PRKCA, RAPGEF6, RBL1, REEP5, RELN, S100A9, SEC24D, SESN3, SLC28A1, TCHH, TFPI, TNFRSF12A, TUBG1, YWHAE

Column: NIHMS966841-supplement-Sup_Table_2.xlsx-Gene_Sets-CPLX1
Caption: suite of ISC signature genes9 was down-regulated in GCs (Extended Data Fig. 2c–d and **Supplementary Table 2**)
Genes (34): ACVR2A, ADAMTS5, ASB7, ATP6AP1, BPGM, CDA, CDR2, CTCF, CYB5B, ETFDH, ID2, IL18R1, ITGB3, KCNIP3, KCNN4, KIF22, LTC4S, MAPKAPK3, MCM7, MGMT, NUMA1, PDHX, PHLPP1, PLBD1, PSMD12, SAT1, SCEL, SEL1L3, SFN, SLC29A1, SLC37A4, SSPN, TGIF2, TIPARP

Column: NIHMS966841-supplement-Sup_Table_2.xlsx-Gene_Sets-GALR1
Caption: suite of ISC signature genes9 was down-regulated in GCs (Extended Data Fig. 2c–d and **Supplementary Table 2**)
Genes (37): AHNAK, AMH, AUTS2, BDNF, CANX, CCND3, CLU, CNOT9, CSF1, CXCL9, CXCR4, D2HGDH, FDX1, GASK1B, GEM, GGH, GNAI2, HAS2, LHPP, MFN2, MRPL40, NAT8, NEUROD1, OPN3, PCGF5, PPT1, RAD54L, SLC24A3, SLC5A5, SLC7A11, SQOR, TMED9, TMEM176A, TMEM209, UPP1, YAP1, YWHAQ

Column: NIHMS966841-supplement-Sup_Table_2.xlsx-Gene_Sets-GPR119
Caption: suite of ISC signature genes9 was down-regulated in GCs (Extended Data Fig. 2c–d and **Supplementary Table 2**)
Genes (37): ABHD2, ACAA2, ACSL1, ADSL, B2M, BCAR1, CD9, CYRIA, DCBLD2, DLD, EFNA3, EFNA5, EGFR, FOXC1, GAL, ID1, IL6, MAP4K1, MFGE8, NPR2, NR1I3, OSBPL5, PDCD4, PLAUR, PRKCH, PTPN6, PTPRE, RPN1, SDHC, SERTAD3, SLC25A38, SMC6, STAU1, TFAP2B, TIMP2, TNFRSF19, VDAC1

Column: NIHMS966841-supplement-Sup_Table_2.xlsx-Gene_Sets-FAM160A2
Caption: suite of ISC signature genes9 was down-regulated in GCs (Extended Data Fig. 2c–d and **Supplementary Table 2**)
Genes (36): AR, ARHGDIA, CACNA2D2, CBR1, COL1A1, CP, ETFB, HSPA4, ICAM2, IFITM3, IRAK1, ITIH5, KIF20A, MMP8, MYLK, NASP, NCF4, PHYH, PPT1, PRP4K, PTGS2, RASD2, REV3L, RGS1, RIPK2, SLC51A, SMARCC1, SNAI2, SUCLA2, TENT5C, TLR2, TLR4, TNFRSF8, TRIM44, VPS50, ZW10

Column: NIHMS966841-supplement-Sup_Table_2.xlsx-Gene_Sets-PCP4L1
Caption: suite of ISC signature genes9 was down-regulated in GCs (Extended Data Fig. 2c–d and **Supplementary Table 2**)
Genes (36): ABCC5, APOE, AURKA, CD274, CD302, CD69, CD80, COX11, EDEM2, EDF1, FABP1, FBXO34, FCER1G, FKBP4, ITGA1, KLF10, KLF7, MAFB, MRAS, MSRA, PA2G4, RNASEL, SCN8A, SDHA, SLC31A1, SLC39A6, SNRPD2, SYNGR2, TBK1, TGFB1, TIMP2, TOB1, TTC21B, UBE2D1, UCK2, YPEL2

Column: NIHMS966841-supplement-Sup_Table_2.xlsx-Gene_Sets-EFCAB1
Caption: suite of ISC signature genes9 was down-regulated in GCs (Extended Data Fig. 2c–d and **Supplementary Table 2**)
Genes (36): ABCC2, ADRM1, ARID4A, ATP2B1, ATP4A, B3GNT3, BACH1, CCN2, CD24, ECHS1, EMP1, FBXO5, FDFT1, GALM, GOLPH3L, GPAT4, GSDME, HDDC2, LCP1, LIF, MARCKS, MYD88, PCDH8, PDE4DIP, PSMB5, RBSN, SELENOM, SFRP1, SHC1, SLC12A4, SSRP1, STIP1, SYT12, TREX2, TTPA, UPP1

Column: NIHMS966841-supplement-Sup_Table_2.xlsx-Gene_Sets-MAML3
Caption: suite of ISC signature genes9 was down-regulated in GCs (Extended Data Fig. 2c–d and **Supplementary Table 2**)
Genes (37): ACOT7, AGL, ANXA5, APOB, ARFIP2, CAV1, CCR1, CD44, CD81, CHST3, CUL1, DNAJC1, EFHD1, EIF5, FHL2, GATM, GLUL, ISG20, KCNMB2, LAMB3, NAP1L1, NR3C1, NUSAP1, PLOD3, PMPCA, POU2F1, PSMA2, PSMD13, PSMD3, RGS16, SLC12A8, TKT, TMED2, TMEM97, TXNDC16, VDR, WNK4

Column: NIHMS966841-supplement-Sup_Table_2.xlsx-Gene_Sets-AP3B2
Caption: suite of ISC signature genes9 was down-regulated in GCs (Extended Data Fig. 2c–d and **Supplementary Table 2**)
Genes (36): ANP32E, AQP3, ATP6V0B, BCL11B, CEBPB, CTSS, DNM1L, ENO2, EOMES, ERBB3, ESRRG, GABARAPL1, GCA, GFUS, IL6, KCNQ1, KIT, LDHC, LIF, MBL2, MICAL2, NFASC, P2RY4, PGM1, PIM1, PTGDS, PXN, RRM1, SERPINE1, STX3, SVIL, TPD52, UPF1, UQCRC1, UTRN, ZIC4

Column: NIHMS966841-supplement-Sup_Table_2.xlsx-Gene_Sets-TRF
Caption: suite of ISC signature genes9 was down-regulated in GCs (Extended Data Fig. 2c–d and **Supplementary Table 2**)
Genes (36): ABHD16A, ANXA1, APBB2, APLP1, AQP7, ARL4C, BCAR1, CANT1, CAT, CENPA, CFH, DEGS1, DR1, EHD1, FGFR3, GABARAPL2, GPX3, HMGB3, LXN, MGAT4C, MPP2, MXD1, PIK3R3, PLK1, PLPP1, PTRH2, RAE1, RPL36, SF3A1, SLC25A5, SLC28A2, TRIM58, TRIP10, TVP23B, USP12, VAV3

Column: NIHMS966841-supplement-Sup_Table_2.xlsx-Gene_Sets-RAB31
Caption: suite of ISC signature genes9 was down-regulated in GCs (Extended Data Fig. 2c–d and **Supplementary Table 2**)
Genes (35): AQP9, AXL, B4GALNT2, CD2AP, CDK5R1, COL4A2, CPE, CYP1A1, DLST, F2RL1, FBLN2, GALNT6, GLRX, HOMER1, ID2, IPO7, KRT13, LMO2, LSM7, MNAT1, OMD, PIK3CD, PPP1R3C, PRKACA, RFLNA, RHOH, RNF39, SDC3, TAPBP, TOP2A, TPD52, UMPS, WDR35, WWTR1, ZFP36L1

Column: NIHMS966841-supplement-Sup_Table_2.xlsx-Gene_Sets-HNRNPH3
Caption: suite of ISC signature genes9 was down-regulated in GCs (Extended Data Fig. 2c–d and **Supplementary Table 2**)
Genes (35): AKAP13, AKT1, AQP5, BIK, CDC6, COPS5, COX15, CPQ, CSRP1, DLAT, DLC1, EIF1B, EPHA2, ERH, GALE, HDHD3, ISG20, KLF9, KRT15, LARGE1, MEFV, MSX1, PICALM, PPARGC1A, PRDX6, PRKCD, RAD21, SIRPA, SLC25A28, SMC2, SPARCL1, STEAP3, TRIM40, UROD, WDR90

Column: NIHMS966841-supplement-Sup_Table_2.xlsx-Gene_Sets-FFAR1
Caption: suite of ISC signature genes9 was down-regulated in GCs (Extended Data Fig. 2c–d and **Supplementary Table 2**)
Genes (34): AACS, AK3, BATF, BCL2, CAPN2, CDK4, CYB5A, DBP, ERP29, ETF1, GRB7, HDAC6, LDLR, LPIN1, MRPL15, MYO1E, NCOA4, PIK3R5, PITPNC1, PSMB10, PTPN1, PTX3, PVR, RBM14, RGS12, RIPK2, RPL14, SEC23A, SLC17A4, SLC20A1, STARD3, TOB1, TRAK1, USH1C

Column: NIHMS966841-supplement-Sup_Table_2.xlsx-Gene_Sets-EMB
Caption: suite of ISC signature genes9 was down-regulated in GCs (Extended Data Fig. 2c–d and **Supplementary Table 2**)
Genes (36): ALAS1, B4GALT1, CCL24, CCP110, CDKN1A, CHRM1, CSF2RA, CXCL10, FAS, FLNC, FZD8, GCNT2, GSK3B, H2AZ1, HAS2, HAX1, IFITM1, IKBKB, LLGL1, MADD, MAPK13, MARK2, NFIB, NQO1, NUDT21, PSMB3, RIOK3, RPA2, SEC14L1, SERPINC1, SLC35D1, SLC6A9, SLC7A2, SLC7A9, TNFAIP3, WWTR1

Column: NIHMS966841-supplement-Sup_Table_2.xlsx-Gene_Sets-TH
Caption: suite of ISC signature genes9 was down-regulated in GCs (Extended Data Fig. 2c–d and **Supplementary Table 2**)
Genes (34): ACOX1, ANG, ATG4B, BRMS1L, BTBD3, COG2, DNAJB4, EMP2, FABP5, FUT4, GAPDHS, GCNT1, IFRD1, JUN, KCNK5, KLHL24, LAD1, NNT, NUP205, PARD6G, PDE4B, PPP2R5B, PRNP, RBX1, RTN3, SDSL, SLC25A4, SLC67A1, SNX14, SQLE, SQSTM1, SSPN, TMEM86A, TPRKB

Column: NIHMS966841-supplement-Sup_Table_2.xlsx-Gene_Sets-PTPRN
Caption: suite of ISC signature genes9 was down-regulated in GCs (Extended Data Fig. 2c–d and **Supplementary Table 2**)
Genes (35): ARHGEF12, BCAP31, CDK4, CHUK, COL9A1, CPT1A, CSF2, CTPS1, DHCR24, GART, GATA3, GMPR2, ICA1, IL13RA1, IL1A, IL2RG, IRF6, LCP2, MEST, NCBP2, NFIA, NPC1L1, NUP93, PCNT, PSEN2, PTPRD, SCARB1, SLC37A4, SMTN, SNAI2, SOCS5, SORD, TUBB2B, VPS37C, ZNF496

Column: NIHMS966841-supplement-Sup_Table_2.xlsx-Gene_Sets-PRKAR1B
Caption: suite of ISC signature genes9 was down-regulated in GCs (Extended Data Fig. 2c–d and **Supplementary Table 2**)
Genes (34): ABCC4, ALMS1, BTNL2, CRELD2, DAPK2, DCTN4, DNMBP, DST, DUSP5, ERBB3, G3BP2, GAD2, GALK1, GLO1, IL10RA, IRF8, JAK1, MAPK8IP2, MTHFD2, NOL3, NRXN2, PDE4B, PDPN, PGD, PHGDH, PMM1, POLE, PPP2R5B, RAD50, SEC14L2, SLC16A10, SLC25A1, SLC25A20, ZNRF3

Column: NIHMS966841-supplement-Sup_Table_2.xlsx-Gene_Sets-DOCK4
Caption: suite of ISC signature genes9 was down-regulated in GCs (Extended Data Fig. 2c–d and **Supplementary Table 2**)
Genes (33): ABCC3, ACOT9, CASP3, CDK2, CDKN1A, CLDN3, COX17, CSE1L, ENDOD1, GMPS, IKBIP, IL10RA, IRF7, KCNK5, KPTN, LSP1, MAP3K20, MAP6, MTRR, NDUFAB1, NEDD9, PDSS1, PTPRG, RASAL2, SDC2, SDHC, SNN, TAP2, TBC1D1, TPD52L1, TPM4, UCP2, ZRANB3

Column: NIHMS966841-supplement-Sup_Table_2.xlsx-Gene_Sets-KIRREL2
Caption: suite of ISC signature genes9 was down-regulated in GCs (Extended Data Fig. 2c–d and **Supplementary Table 2**)
Genes (32): ACSM3, CASP6, CLN6, COX17, CPE, CUL1, DCN, DST, EEF1E1, EIF4G3, EREG, HR, HYAL1, IFI30, IL4I1, IRF4, MET, NANS, PAICS, PAQR7, PLEK, RFC4, RPS6KA5, SAMM50, SAT1, SLC30A3, SLC6A8, SMOX, SYNJ1, TMEM176B, TNFSF10, USP16

Column: NIHMS966841-supplement-Sup_Table_2.xlsx-Gene_Sets-SH2D5
Caption: suite of ISC signature genes9 was down-regulated in GCs (Extended Data Fig. 2c–d and **Supplementary Table 2**)
Genes (32): ABI1, AFAP1L1, AMD1, ARL4A, ATP2A2, CBLC, CLNS1A, CP, CUL4A, CYB5R3, EPHB2, FN3K, GJA1, GM2A, IFT57, KIFAP3, LTA4H, NFKB1, PAM, PDCD4, PDHA1, REEP1, RHOF, RUNDC3B, SCARB1, SPRED2, STAG1, STAT5A, TPD52, TTPA, VHL, XRCC3

Column: NIHMS966841-supplement-Sup_Table_2.xlsx-Gene_Sets-TMEM130
Caption: suite of ISC signature genes9 was down-regulated in GCs (Extended Data Fig. 2c–d and **Supplementary Table 2**)
Genes (32): ABCG2, ABHD2, AGR3, BATF2, BCL2L2, BMP1, CAPN5, CCL7, CCND1, CXCL14, EIF4A2, FBXO4, HES6, NCOR2, PDCD4, PDGFB, PMP22, PPM1D, PPP4R2, PRSS12, PSEN1, RAP1GDS1, RPS12, SDF2L1, SELL, SLC31A2, SLC7A1, TMEM214, TMEM253, TOMM22, TRIM28, WIZ

Column: NIHMS966841-supplement-Sup_Table_2.xlsx-Gene_Sets-PDE11A
Caption: suite of ISC signature genes9 was down-regulated in GCs (Extended Data Fig. 2c–d and **Supplementary Table 2**)
Genes (33): ACAT1, ANXA3, AQP4, ARHGAP29, B3GALT6, CCK, CEL, COQ9, CROT, DAAM1, EPS8L2, FEZ1, FKBP2, FZD5, GCNT2, HMGA1, HSBP1L1, IGFBP4, IL2RB, LATS2, LIPA, MMP2, NME1, PKP2, RHOD, RIGI, RSL1D1, SCUBE2, SERPINC1, SESN1, SH2B1, SLC25A48, SMLR1

Column: NIHMS966841-supplement-Sup_Table_2.xlsx-Gene_Sets-NEK5
Caption: suite of ISC signature genes9 was down-regulated in GCs (Extended Data Fig. 2c–d and **Supplementary Table 2**)
Genes (32): ABCB6, ABHD6, AGPAT4, APLP2, BLVRA, BRCA1, CBR4, CD44, CDC20, CDCP1, COPA, COPS5, ERBB2, ICAM5, INPP5F, IRF5, ITGA5, ITIH4, MRPS11, MYBPC3, PCSK9, PSRC1, RASAL2, RASSF6, RDH11, SGMS2, SLC2A5, SLC4A8, SPHK1, SS18, TM4SF1, XPO1

Column: NIHMS966841-supplement-Sup_Table_2.xlsx-Gene_Sets-AZI1
Caption: suite of ISC signature genes9 was down-regulated in GCs (Extended Data Fig. 2c–d and **Supplementary Table 2**)
Genes (31): AMN, ATP6V0C, BCAT2, BLCAP, CCDC28A, CCNB2, CD14, CD80, CDCA7, CXCR4, DCN, DGKG, DNAJA1, DOCK2, FGR, IL6ST, ITGA7, LRP1, MYO1B, PMS2, PPIF, PROS1, RORA, SERINC1, SLAMF7, SLC44A2, SOD1, SRPX, TRAIP, VWF, XRCC6

Column: NIHMS966841-supplement-Sup_Table_2.xlsx-Gene_Sets-5430425J12RIK
Caption: suite of ISC signature genes9 was down-regulated in GCs (Extended Data Fig. 2c–d and **Supplementary Table 2**)
Genes (30): ASF1A, CASP4, CDK6, COCH, DAP3, DHRS3, EFNA1, EIF2AK2, GINS2, GMPPA, GMPS, GNG2, GPRC5B, IL18RAP, ISOC1, ITGA2, LDAF1, MKNK2, MLLT11, MYH9, PDK4, PRMT5, PTCD3, RASA2, RDH11, SLC25A3, SPTAN1, TMEM38B, TNFAIP8, TPST1

Column: NIHMS966841-supplement-Sup_Table_2.xlsx-Gene_Sets-PNMAL1
Caption: suite of ISC signature genes9 was down-regulated in GCs (Extended Data Fig. 2c–d and **Supplementary Table 2**)
Genes (32): ACP5, BPNT1, CCNL1, CD82, CLCA4, CSF1, CUL5, DPYD, ENO2, EXOSC8, FAM117B, FDFT1, FLNA, GCLC, GLRX, HK1, HSPA1B, LEAP2, ME1, MRPL3, MRPL9, MTTP, NEDD9, P2RY14, PHLDB1, RABGAP1L, ROS1, SORBS3, STXBP6, TIMM10, TRIM29, VCAM1

Column: NIHMS966841-supplement-Sup_Table_2.xlsx-Gene_Sets-DNAHC9
Caption: suite of ISC signature genes9 was down-regulated in GCs (Extended Data Fig. 2c–d and **Supplementary Table 2**)
Genes (30): ANG, AP2A2, ATP2C1, CNN3, CXCL13, DHX16, ENPP2, F2RL2, FUT4, GAB2, GMFB, GNAO1, GSTT1, LDHA, MALL, MARCKS, MFAP5, MLH1, NEFH, NFS1, PAM, POLE3, PPL, RACK1, SLC10A3, SLC30A7, SMC1A, STAT3, TCEA1, UNC13B

Column: NIHMS966841-supplement-Sup_Table_2.xlsx-Gene_Sets-RNF122
Caption: suite of ISC signature genes9 was down-regulated in GCs (Extended Data Fig. 2c–d and **Supplementary Table 2**)
Genes (31): ACTG2, ACTN4, ADD3, ALDH6A1, BTG2, CAPG, CCRL2, DACH1, DMXL2, GAL3ST1, HSPB8, LAMC2, MANSC1, MAP2K3, MGMT, MRPL11, NCOA3, NUP107, PAK1, PBK, PGRMC1, POLD2, PTHLH, PTK6, SCG3, ST14, STC2, STRN, TGFBI, UCK2, UNC119

Column: NIHMS966841-supplement-Sup_Table_2.xlsx-Gene_Sets-CHST11
Caption: suite of ISC signature genes9 was down-regulated in GCs (Extended Data Fig. 2c–d and **Supplementary Table 2**)
Genes (30): ALDH7A1, BUB3, CCNG2, CD68, CFD, CHCHD7, CYP17A1, DCN, EIF5A, FDXR, FXN, GFPT1, H2AZ1, HSPD1, IFITM3, IL6, KLF10, LARGE1, MSR1, NF1, PKD2, PPP4C, RBM5, SAP30, SPSB1, ST6GAL1, TCHH, TFRC, TGFBR3, VWCE

Column: NIHMS966841-supplement-Sup_Table_2.xlsx-Gene_Sets-TEKT2
Caption: suite of ISC signature genes9 was down-regulated in GCs (Extended Data Fig. 2c–d and **Supplementary Table 2**)
Genes (31): ADAM23, CCL5, CDC42, CIDEB, CXCL16, GALNT1, GMPPB, GPX4, GZMA, HDAC3, HES1, HMGA1, HTRA2, KATNA1, LGALS1, MEGF9, MRPS12, NT5E, PIGR, PPP1R15B, PRDX3, PTPRE, PTPRJ, RB1, SERTAD1, SIAH2, SLC2A8, SYTL2, TCAF2, TSC22D1, UMPS

Column: NIHMS966841-supplement-Sup_Table_2.xlsx-Gene_Sets-MUM1L1
Caption: suite of ISC signature genes9 was down-regulated in GCs (Extended Data Fig. 2c–d and **Supplementary Table 2**)
Genes (31): ARG2, B4GALT5, BAG1, CCNK, COX10, CTSH, ETF1, FKBP5, FZD7, HUWE1, IDH1, IFNAR2, IGSF3, LRP4, MCM4, MDH2, MRPS18B, P2RY6, PCDH7, PLAC8, PLCG1, PLXNB1, POLA2, PSIP1, PSMB8, RGS4, SCO2, ST8SIA4, SYBU, TLK1, TRIB2

Column: NIHMS966841-supplement-Sup_Table_2.xlsx-Gene_Sets-TRPM2
Caption: suite of ISC signature genes9 was down-regulated in GCs (Extended Data Fig. 2c–d and **Supplementary Table 2**)
Genes (31): ABCA1, ABLIM1, APOA4, BTRC, CCNA1, CD74, CDH6, CLCF1, COL6A1, DDAH1, EPRS1, F13A1, FBP1, GLRX, GRAMD2B, HIRA, HNF4A, KCNH2, NR5A2, PPP1R15A, PRKAR2B, PYGL, RHBDF2, RHOT1, RPL3L, SLC2A1, SNRPB, SPHK1, SRD5A1, STARD5, TAOK2

Column: NIHMS966841-supplement-Sup_Table_2.xlsx-Gene_Sets-MAP9
Caption: suite of ISC signature genes9 was down-regulated in GCs (Extended Data Fig. 2c–d and **Supplementary Table 2**)
Genes (28): ACADSB, AMFR, CCL25, CDKN1B, COX7B, GRB7, HIF1A, IL18RAP, IL6, KPNA2, LY75, NDUFV3, NFE2L2, NFKBIB, NRP1, NRTN, NUDT15, PGLS, PMEPA1, PTGIS, RAPGEF6, RNH1, RPS6KA2, SAT1, TBCD, TPST2, TRAM1, UBTD1

Column: NIHMS966841-supplement-Sup_Table_2.xlsx-Gene_Sets-CTIF
Caption: suite of ISC signature genes9 was down-regulated in GCs (Extended Data Fig. 2c–d and **Supplementary Table 2**)
Genes (30): AKAP10, CAPZB, CASP4, DPYD, FOSB, GCNT1, HSP90AB1, HSPA4L, IKBKG, IRF8, IVNS1ABP, KCNQ1, LDHB, MAPRE3, MTHFD2, MYLK, NADSYN1, NT5E, PEMT, PHKG1, PPP2CB, RTP4, SLC39A7, SLC41A3, SLC66A2, SOX9, SYNCRIP, TAPBP, TGFA, UNG

Column: NIHMS966841-supplement-Sup_Table_2.xlsx-Gene_Sets-BTBD17
Caption: suite of ISC signature genes9 was down-regulated in GCs (Extended Data Fig. 2c–d and **Supplementary Table 2**)
Genes (30): ABAT, ACO2, ACTB, CGNL1, COX8A, DOCK2, DPYSL3, FAS, GTF2H1, GUCY1B1, INHBB, JUP, LCP1, LDHB, MRPS30, MYH9, OCEL1, PER1, PLEKHG5, PSMC4, RAF1, RPL34, RPL9, SDCBP, SLIT2, TFPI2, TLE3, TMEM248, VCPIP1, WEE1

Column: NIHMS966841-supplement-Sup_Table_2.xlsx-Gene_Sets-LRRC16B
Caption: suite of ISC signature genes9 was down-regulated in GCs (Extended Data Fig. 2c–d and **Supplementary Table 2**)
Genes (30): ADGRL4, AHCY, ATP1B1, B2M, BET1L, CDKN1C, CHST2, CTTN, DHRS7B, EMP1, FASN, HSPA1A, IL27RA, LRP10, MECOM, NFAT5, NMT1, NUCLEOLIN, OGFR, PPIB, PRDX4, RBM38, RPA1, SH3BGR, SLC46A1, SRPK1, TNNC1, TNNI1, TPBG, TUBG1

Column: NIHMS966841-supplement-Sup_Table_2.xlsx-Gene_Sets-RUFY2
Caption: suite of ISC signature genes9 was down-regulated in GCs (Extended Data Fig. 2c–d and **Supplementary Table 2**)
Genes (29): ADTRP, ARL4A, ATP2B1, CHPT1, DYRK3, FGF13, GRHPR, HMGCS2, HSP90B1, ITGB3, MAD2L1, MIGA2, NAV1, NEK7, NOTCH1, PCSK1N, PHF5A, PPP2R2C, PRAF2, PTGES3, RAD23B, RAF1, SAMHD1, SEC23IP, SLC25A12, SMC4, TGFBI, TGM2, TLCD3A

Column: NIHMS966841-supplement-Sup_Table_2.xlsx-Gene_Sets-AMBP
Caption: suite of ISC signature genes9 was down-regulated in GCs (Extended Data Fig. 2c–d and **Supplementary Table 2**)
Genes (29): ALDH3A2, ARFGEF1, ARL2BP, BACH1, BOK, COG6, DHX15, E2F2, EEF2K, ERO1A, FASTKD4, FUCA1, GALK2, GSTO1, HRAS, IL6ST, ITGB3, KIF1B, MGLL, MYBBP1A, NOTCH4, OLFM4, PCK1, RXRA, SRI, TAT, TIMM50, TSC2, XDH

Column: NIHMS966841-supplement-Sup_Table_2.xlsx-Gene_Sets-PKIA
Caption: suite of ISC signature genes9 was down-regulated in GCs (Extended Data Fig. 2c–d and **Supplementary Table 2**)
Genes (29): APP, C5AR1, CABLES2, CD9, CEBPB, CTH, EGF, ELOVL5, ENDOD1, GSR, HSPA5, ILDR1, ITSN1, JUP, KLHL22, LMNB1, LYSMD2, MCM4, MMP9, MRPL34, PAICS, PDLIM4, PLVAP, RAB3D, SHMT1, SLC16A6, TGFB1, TGFBI, TWSG1

Column: NIHMS966841-supplement-Sup_Table_2.xlsx-Gene_Sets-PITPNC1
Caption: suite of ISC signature genes9 was down-regulated in GCs (Extended Data Fig. 2c–d and **Supplementary Table 2**)
Genes (27): ABCA1, ABI1, ACP1, ADAM17, CDC42SE2, CHP2, CSF2RB, CTHRC1, DHCR7, DYNLT3, EMP3, F2R, FBXO25, FDPS, HMGN2, HNF4A, IDH2, KIF2A, MRPL35, NDST2, P4HA2, PICALM, PITPNB, PRPS1, RPS5, SERINC3, TNFRSF11B

Column: NIHMS966841-supplement-Sup_Table_2.xlsx-Gene_Sets-MAPKBP1
Caption: suite of ISC signature genes9 was down-regulated in GCs (Extended Data Fig. 2c–d and **Supplementary Table 2**)
Genes (25): ABLIM1, ADAMDEC1, AP1S2, CACNA1H, CAMK2B, CCT7, CLCA2, ECM2, EPRS1, HES1, HTATIP2, IDH1, LGALS3, MBL2, NEDD4L, NUP153, PKD1, PLAGL1, PRRC1, ROCK1, RREB1, SLC4A4, SNRPD1, SORD, ST3GAL5

Column: NIHMS966841-supplement-Sup_Table_2.xlsx-Gene_Sets-UNC13A
Caption: suite of ISC signature genes9 was down-regulated in GCs (Extended Data Fig. 2c–d and **Supplementary Table 2**)
Genes (27): ANKZF1, APLP1, APPL2, ARHGEF4, BCL6, CASP3, CASP8AP2, CDK8, CEP192, CGRRF1, CMBL, CRLF1, EPHB3, HDGF, HKDC1, KHK, MDK, MEP1A, MRPL15, PSMC3IP, SLC12A2, SLC7A11, SOX3, SRD5A1, TGFB2, TNFAIP3, TPBG

Column: NIHMS966841-supplement-Sup_Table_2.xlsx-Gene_Sets-GATM
Caption: suite of ISC signature genes9 was down-regulated in GCs (Extended Data Fig. 2c–d and **Supplementary Table 2**)
Genes (28): ACVR1B, ALDH3B1, AREG, ARHGEF3, BUB1, CMKLR1, ENPEP, ERO1B, FYB1, GADD45B, IRS2, LCT, LTA, MAP7, MBOAT2, MRPS15, PFKFB3, PLPP1, RPS6, SAP30, SLC24A3, SMARCC1, SMOC2, TFPI2, TUBG1, UBC, XPNPEP1, XRCC6

Column: NIHMS966841-supplement-Sup_Table_2.xlsx-Gene_Sets-SLC35D3
Caption: suite of ISC signature genes9 was down-regulated in GCs (Extended Data Fig. 2c–d and **Supplementary Table 2**)
Genes (29): AMIGO1, APP, ATP5PO, ATP6V0A1, ATP6V0A2, BMP2, CLMN, GEMIN4, HSD17B2, IL15, IL6, IL7R, MSN, MTHFD2L, NFKBIA, PIK3CG, PIK3R5, PNN, PTGER3, RAB17, RBCK1, SLC12A2, SLC2A3, SNRPB2, SOAT1, SPRY4, SYNJ2, TMED6, TOMM70

Column: NIHMS966841-supplement-Sup_Table_2.xlsx-Gene_Sets-SPRED3
Caption: suite of ISC signature genes9 was down-regulated in GCs (Extended Data Fig. 2c–d and **Supplementary Table 2**)
Genes (28): ADIPOR2, ANGPTL3, BEND7, CAST, CD276, CEBPD, CYRIB, DCXR, ELF3, GPX2, HUS1, ITGB4, MAST4, MCM7, NOTCH2, PDCD2L, PLEKHG2, PRDX3, PSMC4, RABEP1, RBM4, RHBG, S100A13, SLC6A6, SORBS2, STAB1, TCIRG1, TMT1B

Column: NIHMS966841-supplement-Sup_Table_2.xlsx-Gene_Sets-ZC3H12C
Caption: suite of ISC signature genes9 was down-regulated in GCs (Extended Data Fig. 2c–d and **Supplementary Table 2**)
Genes (26): ARFGAP1, BPGM, CCND3, CDC20, CPVL, DBT, GAMT, GAS1, IL23A, IRF1, KCNK5, KLF4, KRT17, MAP3K1, NUFIP1, PDLIM5, POLR2F, RBBP7, RICTOR, RPE, SOD3, SPATA6, ST8SIA4, TMEM82, TNPO2, TNS3

Column: NIHMS966841-supplement-Sup_Table_2.xlsx-Gene_Sets-MAPK15
Caption: suite of ISC signature genes9 was down-regulated in GCs (Extended Data Fig. 2c–d and **Supplementary Table 2**)
Genes (26): ARHGAP44, B4GALT4, BCL2L11, CDC25A, CYP2E1, EFS, ELF1, ENG, FAM3D, GALM, IL2RB, LDHC, LRIG1, MXD3, NDUFS3, NEUROG3, NLGN3, NQO2, P2RX4, PPIF, PRR15, PRSS2, SMAD3, TM7SF3, TUFM, VDR

Column: NIHMS966841-supplement-Sup_Table_2.xlsx-Gene_Sets-42798
Caption: suite of ISC signature genes9 was down-regulated in GCs (Extended Data Fig. 2c–d and **Supplementary Table 2**)
Genes (24): ABI1, AKAP12, ATOH8, DYNC1H1, EHD4, GFPT2, LPCAT4, MAP3K20, NDUFC2, NKIRAS1, OXTR, PDAP1, PFKM, PPP1R8, RGS19, RPS6KA2, RRAGD, SKAP2, SNX10, SWAP70, TAP1, TYMS, VAMP5, ZBTB16

Column: NIHMS966841-supplement-Sup_Table_2.xlsx-Gene_Sets-PAX6OS1
Caption: suite of ISC signature genes9 was down-regulated in GCs (Extended Data Fig. 2c–d and **Supplementary Table 2**)
Genes (26): BCL11B, COL6A2, CX3CL1, FSCN1, GSPT1, HSPA8, IER3, IFIH1, IL18BP, ILF2, ISG20L2, METTL3, MRPS22, NOXO1, PLAU, PTPN14, RAB34, RRAS, SCG2, SHPK, SLC1A5, SLC39A8, STARD4, STX5, TES, TMEM74B

Column: NIHMS966841-supplement-Sup_Table_2.xlsx-Gene_Sets-NEUROD2
Caption: suite of ISC signature genes9 was down-regulated in GCs (Extended Data Fig. 2c–d and **Supplementary Table 2**)
Genes (26): ALDH9A1, ARHGEF7, ATP1A1, BUB1, CAP1, CDKN2A, CIDEA, DMD, DTNA, GNG11, IL15RA, IL6ST, IRF8, KIF5A, MN1, PLCB1, PLK4, POR, RABGAP1L, SLC15A1, SLC28A2, TNFAIP3, TSPYL2, VANGL1, VDAC3, ZNFX1

Column: NIHMS966841-supplement-Sup_Table_2.xlsx-Gene_Sets-CIDEA
Caption: suite of ISC signature genes9 was down-regulated in GCs (Extended Data Fig. 2c–d and **Supplementary Table 2**)
Genes (24): AK2, ARID5B, ARPC5L, CAPG, COL5A1, COX6C, DLD, DYNLL2, EPPK1, EXOC4, IMPDH2, ITPKA, KIFC3, MEIS1, NINJ1, PHYH, PTCD2, PTGER4, S100A4, SLC3A2, SYNGR1, TGM2, TNIP2, UQCRQ

Column: NIHMS966841-supplement-Sup_Table_2.xlsx-Gene_Sets-KLHL32
Caption: suite of ISC signature genes9 was down-regulated in GCs (Extended Data Fig. 2c–d and **Supplementary Table 2**)
Genes (25): ACTA1, AFG3L2, AGER, AP4B1, APOL6, BCL3, BHLHA15, CAP2, CIT, EIF2S2, GPC1, MAP3K1, MERTK, MYO1E, NUP98, PEX14, S100A4, SAMD9L, SF3B3, SH3BP5, SLC39A11, SPARC, ST14, SULT1B1, TSPAN4

Column: NIHMS966841-supplement-Sup_Table_2.xlsx-Gene_Sets-HRH3
Caption: suite of ISC signature genes9 was down-regulated in GCs (Extended Data Fig. 2c–d and **Supplementary Table 2**)
Genes (23): ALDH3B1, BCL6, BIN1, CASP7, CBL, CD9, DNMT3A, ENO2, ETV4, EWSR1, GCLC, GLS2, GNL3, GPR137B, HDLBP, ING3, NCOR2, PANX1, SLC13A1, SPDEF, STAT4, TIAL1, TMEM245

Column: NIHMS966841-supplement-Sup_Table_2.xlsx-Gene_Sets-SLC8A1
Caption: suite of ISC signature genes9 was down-regulated in GCs (Extended Data Fig. 2c–d and **Supplementary Table 2**)
Genes (23): ARSA, ATP2A2, CCND2, CCND3, CD86, COX6A1, CXCR4, EXOSC7, FAS, FJX1, FKBP4, GLYCTK, HACL2, JPT1, KIF5B, LDLRAP1, MOCS2, NAT8, NOTCH2, PLLP, PRDX3, THSD4, WWTR1

Column: NIHMS966841-supplement-Sup_Table_2.xlsx-Gene_Sets-KLHL31
Caption: suite of ISC signature genes9 was down-regulated in GCs (Extended Data Fig. 2c–d and **Supplementary Table 2**)
Genes (22): ALDH3A2, BDNF, CD36, CLIC3, DNAJB9, EDN1, ELL3, GGA2, GPR20, MGST3, MRPL23, MTF2, NIN, PM20D1, POP7, PRMT2, RFC1, SOD1, TGM2, TH, TTC9, VAV2

Column: NIHMS966841-supplement-Sup_Table_2.xlsx-Gene_Sets-GFRA1
Caption: suite of ISC signature genes9 was down-regulated in GCs (Extended Data Fig. 2c–d and **Supplementary Table 2**)
Genes (22): ADAM12, ADCY9, AK3, AKT3, BAIAP2, E2F4, EIF1, ETS1, FAHD1, HMBS, HTRA2, IKZF1, MAP4K3, ME2, NXT1, PDLIM5, PDRG1, PPP3CA, RAD23B, RNASEH2A, SPINK4, SYNCRIP

Column: NIHMS966841-supplement-Sup_Table_2.xlsx-Gene_Sets-ADGB
Caption: suite of ISC signature genes9 was down-regulated in GCs (Extended Data Fig. 2c–d and **Supplementary Table 2**)
Genes (22): ANGPT1, ANO9, APOD, BCKDHA, BCL3, BMP2, CHST8, CPNE3, EIF2S1, NAV2, NFKB2, PVR, RETSAT, RHOT2, RIT1, RPS10, SELENBP1, SYMPK, TRIM31, VAMP5, WDR33, XYLT2

Column: NIHMS966841-supplement-Sup_Table_2.xlsx-Gene_Sets-LHX1
Caption: suite of ISC signature genes9 was down-regulated in GCs (Extended Data Fig. 2c–d and **Supplementary Table 2**)
Genes (20): ADCY1, ARTN, CXCL12, DUSP4, FAR1, FOSL2, IRAG2, LRPPRC, LYAR, MYCN, PECAM1, PHB1, PURA, RNF152, SKAP2, SLC4A7, SLC9D1, SORBS2, TST, UBQLN1

Column: NIHMS966841-supplement-Sup_Table_2.xlsx-Gene_Sets-PLK5
Caption: suite of ISC signature genes9 was down-regulated in GCs (Extended Data Fig. 2c–d and **Supplementary Table 2**)
Genes (19): CDC42EP1, CENPV, DDX21, DHCR7, FCER1G, H1-2, ITGA9, MEIS2, MLLT3, NDUFB7, NFATC1, PDGFRB, PDLIM5, PPIA, RETSAT, SERPINB5, STIP1, SULT2B1, TOP2A

Column: NIHMS966841-supplement-Sup_Table_2.xlsx-Gene_Sets-Unnamed_175
Caption: suite of ISC signature genes9 was down-regulated in GCs (Extended Data Fig. 2c–d and **Supplementary Table 2**)
Genes (20): AKAP1, CD86, CHST4, CKB, CTSH, CYC1, DAPP1, DNTTIP2, ECH1, GFPT2, GMPPA, IFITM2, KIT, OPTN, PAFAH1B1, PECAM1, SLC19A1, SLIT2, TGFB3, VCL

Column: NIHMS966841-supplement-Sup_Table_2.xlsx-Gene_Sets-Unnamed_176
Caption: suite of ISC signature genes9 was down-regulated in GCs (Extended Data Fig. 2c–d and **Supplementary Table 2**)
Genes (14): ABCB8, ABCF2, FAM117B, KLF2, LTF, MXD4, NOTCH2, PABPC1, PLCB3, RHOT2, SNAP91, STK38L, TRO, WRN

Column: NIHMS966841-supplement-Sup_Table_2.xlsx-Gene_Sets-Unnamed_177
Caption: suite of ISC signature genes9 was down-regulated in GCs (Extended Data Fig. 2c–d and **Supplementary Table 2**)
Genes (15): BAX, CDK5RAP3, DUSP2, EVI5, GPX7, H2AZ2, INKA2, MPZL1, MYO7A, NCOA1, NFYC, SEC61A1, SLC66A3, TNC, YWHAE

Column: NIHMS966841-supplement-Sup_Table_2.xlsx-Gene_Sets-Unnamed_178
Caption: suite of ISC signature genes9 was down-regulated in GCs (Extended Data Fig. 2c–d and **Supplementary Table 2**)
Genes (15): AKR1B10, ATP5MC1, ERLN, HMOX1, MTRF1, ODF2, POR, PTPN6, RAPGEF5, SERPINB8, SLC37A4, TMEM121, TNFRSF1B, WASL, WIPF1

Column: NIHMS966841-supplement-Sup_Table_2.xlsx-Gene_Sets-Unnamed_179
Caption: suite of ISC signature genes9 was down-regulated in GCs (Extended Data Fig. 2c–d and **Supplementary Table 2**)
Genes (13): ATP2B4, CEP72, CPM, GLUD1, GPNMB, MXD1, PARM1, PFKL, PPARGC1A, PSMB10, RAB15, RAD9A, UCP2
